Paper: PMC6926375
Source: Rummagene, which extracts columns of genes from supplementary tables. Genes are given as human symbols even where the study used another organism, and not in the table's order.

Column: main.nxml--Immunological
Caption: variables were observed with no findings from the peripheral nerve or self-report questionnaires (see **Table 2**)  Correlation extraction. After reducing features based on their Pearson correlation value, this table lists the features that showed a high correlation (r > 0.95). MD – Mean Diffusivity; RD – Radial Diffusivity; FA – Fractional Anisotropy; LH – Left Hemisphere; RH – Right Hemisphere; Sup – Superior; Par – Parietal; Temp – TemporalBAG3BARD1CDC25ACDKN1AGrin2bIRF2PARP2PLLPSIGLEC8SMARCA4TRAT1
Genes (10): BAG3, BARD1, CDC25A, CDKN1A, IRF2, PARP2, PLLP, SIGLEC8, SMARCA4, TRAT1
